Paper: PMC5783525
Gene lists read by software from the paper's tables and supplementary files (Rummagene). Names were converted to human gene symbols, whatever the organism studied; row order is not kept.

Column: mmr-17-02-3042.nxml--Symbol
Caption: patients with sepsis compared with healthy individuals. The top 20 DEGs are listed in **Table II**  Top 20 differentially expressed genes between sepsis and control samples within GSE69528 and GSE46955 datasetsS100A8FCER1GC19orf59NFIL3H2AFJS100A9CLEC4DSERPINA1S100A12FAM20AGGHGBAFLOT2HIST1H2BDGPR84DRAM1TKTL1AGTRAPIRAK3BASP1
Genes (20): H2AJ IRAK3 BASP1 TKTL1 H2BC5 S100A12 S100A9 NFIL3 GBA1 GPR84 GGH AGTRAP FAM20A SERPINA1 FCER1G DRAM1 S100A8 CLEC4D FLOT2 MCEMP1
